Source: Rummagene, which extracts columns of genes from supplementary tables. Genes are given as human symbols even where the study used another organism, and not in the table's order.

Genes (7): CCND1, MYC, ANO1, GAPDH, NFKB1, MMP9, CTNNB1
Column: oncotarget-09-607.nxml--Gene

Paper: PMC5787493
